Paper: PMC8748639
Source: Rummagene, which extracts columns of genes from supplementary tables. Genes are given as human symbols even where the study used another organism, and not in the table's order.

Column: 41467_2021_27794_MOESM9_ESM.xlsx-pure-IMPC_VS_mix-IMPC-Supplementary_Data_6_The_copy_number_variations_between_pure_IMPC_and_mixed_IMPC-IDC
Caption: IMPC and the IMPC component in mixed IMPC-IDC, respectively (Fig. 3b and Supplementary Data **6**)  Supplementary Data 6
Genes (48): AKAP9, ALDH2, AXIN1, BTG1, CBFB, CDH1, CDK6, CDKN1B, CHIC2, CHST11, CIITA, CREBBP, CTCF, ERCC4, ETV6, FGFR3, FIP1L1, GNAS, GRIN2A, GRM3, H4C9, MYH11, N4BP2, NCOA4, NCOR2, NSD2, NTHL1, PALB2, PAX5, PHOX2B, POLE, PRKCB, PTPN11, RFWD3, RHOH, RMI2, RNF43, SH2B3, SLC34A2, SOCS1, SS18L1, TBX3, TEC, TNFRSF17, TRAF7, TSC2, USP44, ZFHX3

Column: 41467_2021_27794_MOESM9_ESM.xlsx-pure-IMPC_VS_mix-IMPC-Unnamed_4
Caption: IMPC and the IMPC component in mixed IMPC-IDC, respectively (Fig. 3b and Supplementary Data **6**)  Supplementary Data 6
Genes (42): AXIN2, BCL7A, BCL9, BRIP1, CBFA2T3, CD79B, CDH11, CLIP1, CLTC, CSMD3, CYLD, DDB2, DDX5, EIF3E, ELN, EXT1, FANCA, FUS, GAS7, HERPUD1, HIP1, HLA-A, HNF1A, IL21R, MAF, MAP2K4, MGMT, NFATC2, PDE4DIP, PER1, POU5F1, PPM1D, PRDM16, RAD21, RSPO2, SALL4, SETD1B, SKI, TMEM127, TNFRSF14, TRIM27, ZCCHC8

Column: 41467_2021_27794_MOESM9_ESM.xlsx-pure-IMPC_VS_mix-IMPC-Unnamed_10
Caption: IMPC and the IMPC component in mixed IMPC-IDC, respectively (Fig. 3b and Supplementary Data **6**)  Supplementary Data 6
Genes (89): ACSL3, AFDN, AKT3, ANK1, ARHGEF12, ATIC, BARD1, BAX, BCL11B, BCL2, BCL2L12, BCL9L, BIVM-ERCC5, CBL, CCNC, CCND1, CCND2, CCNE1, CDC73, CDH17, CEP43, COX6C, CRTC1, CTNND2, CUL3, DCC, DDX10, DDX6, DICER1, EGFR, ELF3, ELK4, ELL, EPHA7, ERBB4, ERC1, ERCC5, FEV, FGFR1, FGFR2, FH, FLI1, FOXO3, FOXR1, GOLGA5, GOPC, GPC5, H3-3A, HOOK3, IKBKB, KAT6A, KCNJ5, KDM5A, KDSR, MALT1, MDM4, MEN1, MYCN, NSD3, PABPC1, PAFAH1B2, PAX3, PMS2, POLD1, POU2AF1, PRDM1, PRKAR1A, PTPRC, QKI, RAC1, RANBP2, RGS7, ROS1, RUNX1T1, SBDS, SDHA, SDHD, SLC45A3, SMAD4, SOX21, TCL1A, TERT, TP53, TPR, TRIP11, UBR5, ZBTB16, ZNF429, ZNF479

Column: 41467_2021_27794_MOESM9_ESM.xlsx-T-IMPC_VS_T-IDC-Supplementary_Data_6_The_copy_number_variations_between_primary_IMPC_and_primary_IDC_in_mixed_IMPC-IDC
Caption: IMPC and the IMPC component in mixed IMPC-IDC, respectively (Fig. 3b and Supplementary Data **6**)  Supplementary Data 6
Genes (42): AKT3, BMP5, CARS1, CCNC, CCND1, CCND3, CDC73, CREB3L1, CRNKL1, DDX10, ELF3, ELK4, EPHA7, EXT2, FANCF, FGFR2, FH, FOXO3, GOPC, H3-3A, HRAS, HSP90AB1, LMO1, LMO2, MDM4, MEN1, MYCN, MYOD1, NFKBIE, NUP98, PRDM1, PRKAR1A, PTPRC, RABEP1, RFWD3, RGS7, ROS1, SLC45A3, TFEB, TPR, USP6, WT1

Column: 41467_2021_27794_MOESM9_ESM.xlsx-T-IMPC_VS_T-IDC-Unnamed_4
Caption: IMPC and the IMPC component in mixed IMPC-IDC, respectively (Fig. 3b and Supplementary Data **6**)  Supplementary Data 6
Genes (69): AFDN, ANK1, ARHGEF12, AXIN2, BAX, BCL11B, BCL2L12, BCL7A, BCL9, BCL9L, BRIP1, CBFA2T3, CBL, CD79B, CDH11, CEP43, CLIP1, CYLD, DDB2, DDX5, DDX6, DICER1, EGFR, ELN, FANCA, FGFR1, FLI1, FOXR1, FUS, GAS7, GOLGA5, HERPUD1, HIP1, HLA-A, HNF1A, HOOK3, IKBKB, IL21R, KAT6A, KCNJ5, MAF, MAP2K4, MGMT, NFATC2, NSD3, PAFAH1B2, PDE4DIP, PER1, POLD1, POU2AF1, POU5F1, PPM1D, PRDM16, QKI, RANBP2, SALL4, SBDS, SDHD, SETD1B, SKI, TCL1A, TMEM127, TNFRSF14, TP53, TRIM27, TRIP11, ZBTB16, ZCCHC8, ZNF479

Column: 41467_2021_27794_MOESM9_ESM.xlsx-T-IMPC_VS_T-IDC-Unnamed_10
Caption: IMPC and the IMPC component in mixed IMPC-IDC, respectively (Fig. 3b and Supplementary Data **6**)  Supplementary Data 6
Genes (5): MNX1, PMS2, RAC1, SDHA, TERT

Column: 41467_2021_27794_MOESM9_ESM.xlsx-L-IMPC_VS_L-IDC-Supplementary_Data_6_The_copy_number_variations_between_metastatic-IMPC_and_metastatic-IDC_in_mixed_IMPC-IDC
Caption: IMPC and the IMPC component in mixed IMPC-IDC, respectively (Fig. 3b and Supplementary Data **6**)  Supplementary Data 6
Genes (74): ANK1, APOBEC3B, ARHGEF10, ATM, AXIN1, AXIN2, BCR, BIRC3, BIVM-ERCC5, BRAF, CAMTA1, CBFB, CDH1, CHEK2, CIITA, CLTCL1, CNTNAP2, CREB3L2, CREBBP, CRNKL1, CTCF, CTNND2, CUX1, DDX10, DGCR8, EP300, ERCC5, EWSR1, EZH2, FAM131B, FAT3, GAS7, GPC5, GRIN2A, IKBKB, ISX, KAT6A, KIAA1549, LZTR1, MAML2, MAP2K4, MAPK1, MET, MN1, MRTFA, MYCN, MYH9, NF2, NTHL1, NUMA1, PALB2, PDGFB, PER1, POT1, PRKAR1A, PRKCB, RABEP1, RFWD3, RMI2, RPL22, SEPTIN5, SMARCB1, SMO, SND1, SOCS1, SOX21, TNFRSF17, TP53, TRAF7, TRIM24, TSC2, USP6, ZFHX3, ZNRF3

Column: 41467_2021_27794_MOESM9_ESM.xlsx-L-IMPC_VS_L-IDC-Unnamed_4
Caption: IMPC and the IMPC component in mixed IMPC-IDC, respectively (Fig. 3b and Supplementary Data **6**)  Supplementary Data 6
Genes (74): ARHGEF12, BAX, BCL11B, BCL2L12, BCL7A, BCL9, BCL9L, BRIP1, CBFA2T3, CBL, CCNC, CCND1, CCND2, CD79B, CDH11, CLIP1, CLTC, CSMD3, CYLD, DDB2, DDX5, DDX6, DICER1, EGFR, ELN, EPHA7, ERC1, FANCA, FGFR1, FLI1, FOXO3, FOXR1, FUS, GOLGA5, GOPC, H4C9, HERPUD1, HIP1, HLA-A, HNF1A, IL21R, KCNJ5, KDM5A, MAF, MGMT, MNX1, NSD3, PAFAH1B2, PCM1, PDE4DIP, PMS2, POLD1, POU2AF1, POU5F1, PPM1D, PRDM1, PRDM16, RAC1, RANBP2, RNF43, ROS1, SBDS, SDHA, SDHD, SETD1B, SKI, TCL1A, TERT, TNFRSF14, TRIM27, TRIP11, ZBTB16, ZCCHC8, ZNF479

Column: 41467_2021_27794_MOESM9_ESM.xlsx-L-IMPC_VS_L-IDC-Unnamed_10
Caption: IMPC and the IMPC component in mixed IMPC-IDC, respectively (Fig. 3b and Supplementary Data **6**)  Supplementary Data 6
Genes (23): AFDN, ASXL1, CEP43, ERG, FGFR3, GNAS, KLF6, LARP4B, LEPROTL1, MEN1, NCOA4, NCOR2, NRG1, NSD2, POLE, POLQ, PTK6, RAD21, RSPO3, SS18L1, TMPRSS2, U2AF1, WRN

Column: 41467_2021_27794_MOESM5_ESM.xlsx-Non-silent_mutation-Unnamed_2
Caption: times each base had been sequenced of more than 155× per sample (median = **2**)  Supplementary Data 2
Genes (1196): A1CF, ABAT, ABCA13, ABCB6, ABCC4, ABCC5, ABCC6, ABCC9, ABHD16B, ACBD4, ACLY, ACOT1, ACOT4, ACOX2, ACTG1, ADAM19, ADAMTS15, ADAMTS19, ADAMTS2, ADAMTSL3, ADARB2, ADCK2, ADCY3, ADCY8, ADCYAP1, ADGB, ADGRA2, ADGRB3, ADGRL2, ADNP2, ADSS2, AEBP2, AFF3, AGMO, AGPS, AGRN, AHNAK, AK4, AK8, AK9, AKAP12, AKR1C1, AKR1E2, AKT1, ALAS1, ALAS2, ALDH3A1, ALG9, ALMS1, ALPL, ALPP, AMBRA1, AMOTL1, AMOTL2, ANAPC2, ANK3, ANKMY1, ANKRD18B, ANKRD28, ANKRD30A, ANKRD30B, ANKRD33B, ANKRD40, ANKRD6, ANO2, ANO8, ANXA11, AP2A1, AP3D1, AP5B1, APBA2, APBA3, APC, APC2, APCS, APEX1, APH1B, ARC, AREL1, ARF5, ARF6, ARHGAP33, ARHGAP6, ARHGEF10, ARHGEF12, ARHGEF16, ARHGEF39, ARID1A, ARIH1, ARMC5, ARR3, ARVCF, ASAP1, ASB18, ASCC3, ASH2L, ASIC1, ASPG, ASTL, ATP11A, ATP13A2, ATP1A3, ATP2B2, ATP8B1, ATP8B3, ATRN, ATRX, ATXN2, AUH, AUTS2, B3GNT8, BANP, BBS4, BCAM, BCL11B, BCORL1, BEND2, BEST3, BHLHE23, BMP2K, BMS1, BNC1, BNC2, BRCA2, BRD10, BRF1, BRF2, BROX, BRSK2, BRWD1, BSN, BSPRY, BTBD8, BTN3A1, BTNL9, BUD31, C12orf71, C16orf86, C1QL2, C1RL, C1orf210, C1orf87, C2orf42, C2orf81, C5AR1, CACNA1A, CACNA1B, CACNA1H, CACNA1S, CACNA2D1, CACNA2D3, CADPS2, CAGE1, CALHM3, CALML4, CALR, CAMSAP3, CAPN10, CAPRIN1, CAPRIN2, CARM1, CARS1, CASD1, CBS, CBX7, CCDC183, CCDC27, CCDC3, CCDC51, CCDC63, CCDC73, CCDC88B, CCDC88C, CCER1, CCM2, CCR10, CD276, CD9, CDC25B, CDC27, CDC37, CDC42BPG, CDC73, CDH11, CDH15, CDH20, CDH7, CDK13, CDK17, CDK5RAP2, CDYL2, CELF6, CELSR2, CEMIP, CENPB, CEP170B, CEP19, CEP192, CEP250, CEP41, CEP63, CEP68, CES4A, CFAP251, CFAP299, CFAP54, CFAP57, CFAP74, CFLAR, CHAF1A, CHRD, CHSY3, CHTF18, CILP2, CIMAP1A, CIMAP1B, CIROZ, CIT, CKMT2, CLASP2, CLCN3, CLMN, CLUH, CNGA2, CNOT9, CNTNAP5, COBLL1, COL13A1, COL15A1, COL18A1, COL1A2, COL5A1, COL6A3, COL7A1, COL8A1, COLGALT1, COLQ, COMMD3-BMI1, COMTD1, CPN1, CR1, CRAT, CRELD1, CRISP3, CRNKL1, CRTAP, CSE1L, CSGALNACT2, CSHL1, CSMD1, CSMD2, CSMD3, CSNK2A1, CSPG4, CSRP2, CST4, CUBN, CXXC1, CYB561, CYP1A2, CYP26C1, CYP27C1, CYSRT1, DACH2, DALRD3, DAPK3, DBR1, DBX1, DCDC1, DCLK1, DCLK2, DCLRE1C, DCST2, DDB1, DDX20, DDX23, DDX27, DENND5A, DENND5B, DEUP1, DGKD, DGKZ, DHRS7C, DHX29, DHX57, DIDO1, DIP2B, DIP2C, DISP3, DLG2, DMBX1, DMRT2, DMRTB1, DMXL1, DNA2, DNAAF2, DNAAF4, DNAAF5, DNAH10, DNAH17, DNAH3, DNAJC10, DNAJC21, DNAJC25, DNHD1, DNMT1, DNMT3B, DNTT, DOCK2, DOCK6, DONSON, DOP1B, DOT1L, DPPA5, DPY19L2, DSCAM, DTD1, DTNA, DUXA, DYNC1I2, DYRK2, DZIP1L, E4F1, EBAG9, EBF2, EDN2, EDRF1, EEF1A2, EEF2K, EFCAB5, EFCAB8, EFNA1, EFNA3, EFR3B, EGR2, EGR4, EHHADH, EIF2B3, EIF4G2, EIF4G3, ELFN1, ELFN2, ELP4, EMILIN2, EML6, EP400, EPDR1, EPHA6, EPHA7, EPHB3, EPS8L2, ERICH1, ERICH6, ERN1, ERN2, ESCO2, ESPL1, ESRP1, ESYT1, ETV5, EVC2, EXD3, EZHIP, F13A1, FAM135B, FAM167B, FAM174A, FAM181B, FAM194C, FAM222A, FAM43A, FAM47A, FAM47C, FAM89A, FAM9A, FANCI, FANCM, FASN, FAT1, FAT2, FAT3, FBF1, FBLN2, FBN3, FBXO30, FCGR3A, FFAR1, FGFR3, FGL1, FHL2, FKRP, FLII, FLT3, FOCAD, FOXA1, FOXD4, FOXE3, FOXI2, FOXQ1, FRG1, FRMD1, FRMD4A, FRMPD3, FUT1, FUT4, FUZ, FYN, FZD10, GAB3, GAD2, GADD45G, GAL3ST1, GANC, GAREM1, GARIN4, GARRE1, GART, GATA3, GATA4, GATA6, GATAD1, GCNA, GCNT2, GDE1, GDF10, GGT1, GHDC, GLB1L3, GLDC, GLIS1, GLTPD2, GML, GNAS, GNPAT, GNRH1, GOLGB1, GON7, GOSR1, GPATCH3, GPC2, GPC3, GPD2, GPR143, GPR152, GPR156, GPR158, GPR161, GPR176, GPR25, GPR68, GPR75-ASB3, GPRIN1, GRAMD1A, GREB1L, GRID2IP, GRIK5, GRK7, GSDMD, GSG1L, GSTO1, GTF2IRD1, GUCY1A1, GZMK, H2AC7, H2BC9, H3C10, HABP2, HADH, HADHA, HADHB, HAGH, HARS2, HAS2, HCAR2, HCAR3, HCRTR1, HDAC4, HECTD4, HEMK2, HFM1, HIP1, HIRA, HK2, HMCN1, HNRNPA1L2, HNRNPU, HNRNPUL1, HPCA, HRNR, HS6ST3, HSD11B1L, HSF2, HSPA12A, HSPG2, HSPH1, HTR7, HYOU1, IER5L, IFNGR2, IFNLR1, IFRD1, IGDCC4, IGFBP4, IGFBP6, IGSF22, IGSF9, IKBKB, IL10, IL23R, IL36G, IL6R, ILKAP, INSC, INSR, INTS4, IQSEC1, IQSEC3, IQUB, IRF7, IRGC, IRS1, IRS2, ISOC2, IST1, ISYNA1, ITIH5, ITPR1, JAG1, JAKMIP3, JMJD7-PLA2G4B, KANK2, KANK3, KCNAB1, KCNG4, KCNJ16, KCNMA1, KCNU1, KCTD2, KDM1B, KDM5B, KHDC3L, KHDRBS1, KIAA0753, KIF26A, KIF2B, KIFC2, KIRREL1, KLC2, KLHL32, KLLN, KMT2C, KNDC1, KRT37, KRT6C, KRT82, KRTAP17-1, L3HYPDH, L3MBTL1, LAMB2, LAMC2, LAS1L, LAT2, LCAT, LEFTY2, LEPROTL1, LGI4, LIG4, LILRB2, LIMCH1, LIMK1, LMNB2, LMOD3, LMTK3, LOXL3, LPL, LRCH2, LRP1, LRRC37A3, LRRC45, LRRC63, LRRC8A, LRRFIP1, LRRK1, LTF, LUZP4, MACF1, MAEA, MAGEF1, MAMDC4, MAP1B, MAP3K1, MAP6D1, MAP7D1, MAPK13, MARCHF10, MARCKS, MAST3, MATN1, MCM3, MCM7, MCPH1, MCU, MED23, MEGF10, MEIS3, MESD, METTL26, METTL8, MFN1, MFSD12, MFSD2B, MGRN1, MIB2, MICAL1, MICAL2, MICALL2, MICOS10-NBL1, MICU1, MIGA1, MINK1, MKI67, MLLT3, MMEL1, MMP21, MORC3, MOS, MOSPD2, MPDZ, MRE11, MROH2A, MROH2B, MROH7, MRPL17, MRPS25, MSLN, MST1, MT-CO1, MT-CYB, MTMR1, MTOR, MTR, MTUS2, MUC16, MUC17, MUC2, MUC5B, MUC6, MX2, MXD3, MXRA5, MXRA7, MYH6, MYLK, MYO15A, MYO18A, MYO1A, MYO1G, MYO1H, MYO9B, MYOM1, MYRIP, NADSYN1, NAPG, NAV1, NAV3, NBPF3, NCBP1, NCK1, NCOR1, NCSTN, NDN, NDST1, NDUFV1, NEIL2, NEK1, NELFA, NFIX, NFKBIB, NGEF, NHERF4, NHS, NINL, NIPSNAP1, NISCH, NKD1, NKPD1, NLRP14, NLRP5, NMI, NMU, NNMT, NOC2L, NOC3L, NOC4L, NOD1, NOL11, NOL4, NOMO3, NOP2, NOS2, NPBWR2, NPHP4, NPLOC4, NPY2R, NPY5R, NR0B2, NRG2, NRK, NRP2, NRXN3, NSMAF, NSMCE4A, NTRK1, NTSR2, NUPR2, NWD1, OAS2, OBSCN, OBSL1, OPN1SW, OR10Q1, OR13C2, OR1L1, OR2B11, OR2C3, OR2G6, OR4A15, OR4D5, OR4D6, OR5AK2, OR5T3, OR6C74, OR8S1, OSBP2, OTOA, OTOP3, OTOR, OTUD4, OTX1, OXTR, P2RX6, PAK6, PAM, PAM16, PAPOLB, PARP10, PARP4, PARVA, PAX3, PAX9, PBK, PCBP2, PCDH7, PCDHA11, PCDHA12, PCDHA6, PCDHA9, PCDHB11, PCDHB14, PCDHB15, PCDHB16, PCDHGA9, PCDHGB4, PCNX1, PCNX2, PDE3A, PDE4A, PDE5A, PDE8A, PDPN, PEBP1, PELI3, PER1, PER3, PEX2, PF4, PFKFB2, PFKM, PFKP, PGGHG, PGLS, PGM5, PGRMC1, PHF20L1, PHLDB1, PI4KA, PI4KB, PIAS2, PIEZO1, PIK3CA, PKD1, PKD2, PKDCC, PKHD1L1, PLA2G4D, PLA2G4F, PLA2R1, PLAC9, PLAG1, PLCL1, PLCL2, PLEKHA4, PLEKHG5, PLIN1, PLIN5, PLXNA2, PNKP, PNLDC1, PNPLA3, PNPO, PODNL1, POFUT4, POGLUT3, POLE, POLL, POLQ, POLR1B, POLR3C, POM121L2, POU6F2, PPEF2, PPFIA1, PPL, PPP1R12A, PPP1R12C, PPP1R13L, PPP1R2, PPP1R21, PPP1R35, PPP1R37, PPP1R9A, PPP3CC, PRAMEF4, PRB2, PRDM12, PRDM16, PRDM8, PRDX3, PRDX5, PREX2, PRH2, PRKCQ, PROC, PRODH2, PRORP, PRPF19, PRSS16, PRSS36, PRTG, PSMC1, PSMD3, PTDSS2, PTEN, PTGER1, PTGR2, PTH1R, PTPRB, PTPRD, PTPRQ, PTPRS, PTPRT, PUS3, PUS7L, PXMP2, PYDC2, RAB11FIP5, RAB6A, RABEP1, RABL6, RALGDS, RAPGEF5, RARA, RASAL3, RASGEF1A, RBFOX3, RBM22, RBM33, RBM38, RBMXL2, RCC1L, RECQL5, RERE, RETSAT, REV3L, RFTN1, RFX1, RGL3, RGPD8, RGS9, RHPN2, RIN1, RIPPLY2, RNASEH2B, RNF113A, RNF207, RNFT2, RNPEPL1, ROCK2, RPL18, RPRD1A, RPS15, RPS16, RPS6KB2, RPTN, RSAD1, RSAD2, RTN4RL1, RUNX1, RUNX3, RXFP3, RXRG, RYR2, RYR3, SAMD7, SANBR, SBK1, SBNO2, SCD, SCIN, SCLY, SCML1, SCML4, SCN1A, SCN2A, SCN8A, SCRIB, SCUBE3, SDK1, SEMA4A, SENP5, SEPTIN8, SGCB, SGSM1, SH2B3, SH2D2A, SH2D3C, SH2D5, SHF, SHISA6, SHKBP1, SHROOM3, SIM2, SIPA1L1, SIPA1L2, SIRT3, SIX1, SIX2, SIX3, SLC10A5, SLC12A1, SLC22A11, SLC25A38, SLC25A41, SLC26A6, SLC26A8, SLC2A12, SLC35B3, SLC35E2B, SLC44A1, SLC46A3, SLC49A3, SLC4A2, SLC6A6, SLC7A11, SLC7A14, SLC7A7, SLC9A2, SLC9A3, SLCO1C1, SLCO2A1, SLIT1, SMARCA2, SMARCD2, SMC5, SMTN, SNAP91, SNPH, SNRNP200, SNRNP48, SNRNP70, SNTG1, SNX18, SNX29, SNX9, SOS1, SOX11, SOX9, SP4, SP5, SPAG1, SPAG4, SPATA31D1, SPATA31H1, SPC24, SPG7, SPINDOC, SPINK5, SPIRE2, SPOUT1, SPTA1, SPTB, SPTBN4, SRC, SRCIN1, SSC4D, SSC5D, SSR3, ST13, STAT6, STEAP3, STIL, STK32C, STRC, STRIP2, STX18, STXBP4, STXBP5L, SULT1C3, SUPV3L1, SV2C, SYCP2L, SYNE1, SYNE2, SYNPO2L, SYT2, SZT2, TACC3, TAF1B, TAF4, TAF9B, TAOK2, TAS2R9, TBC1D10C, TBC1D14, TBC1D23, TBKBP1, TBL3, TBX18, TBX22, TCEA2, TDRD7, TEKT4, TELO2, TENM1, TENM3, TENM4, TESMIN, TFEB, TG, TGFB2, TGM5, THADA, TIAM1, TICRR, TIFA, TJAP1, TLNRD1, TMC2, TMEM131L, TMEM132C, TMEM132E, TMEM165, TMEM214, TMEM65, TMEM80, TMTC4, TNFRSF25, TNFRSF8, TNK2, TNRC18, TNRC6A, TNS4, TOP2B, TOPORS, TOR4A, TOX4, TP53, TP53I13, TPBGL, TPR, TRANK1, TRAPPC12, TRIM49, TRIM6, TRIM67, TRIM7, TRIM71, TRIO, TRMT11, TRRAP, TSC2, TSEN15, TSHZ1, TTBK1, TTC16, TTC22, TTC6, TTN, TTYH1, TUBG2, TUSC1, TXNRD2, TYK2, UAP1, UBALD2, UBE2C, UBQLNL, UBR4, UCKL1, UGT1A8, ULK1, ULK4, UMODL1, UNC13C, UNCX, USP15, USP4, USP40, USP48, UTP20, UTRN, UTS2R, VAMP1, VGLL2, VPS13B, VPS13D, VWA3A, WDFY4, WDR37, WDR7, WDR70, WDR86, WHRN, WNK1, WNT1, WNT3A, WNT6, WNT9A, WT1, XIRP2, XK, XPO1, XPO6, YJU2, YJU2B, YY1, ZBTB39, ZBTB7A, ZC3H12A, ZC3HAV1, ZCRB1, ZDHHC11B, ZDHHC13, ZDHHC4, ZEB2, ZER1, ZFAND1, ZFAND2B, ZFAND3, ZFP64, ZIC1, ZMAT2, ZNF185, ZNF200, ZNF208, ZNF250, ZNF283, ZNF300, ZNF319, ZNF334, ZNF335, ZNF365, ZNF385D, ZNF414, ZNF419, ZNF423, ZNF431, ZNF451, ZNF469, ZNF497, ZNF507, ZNF524, ZNF574, ZNF597, ZNF716, ZNF729, ZNF783, ZNF786, ZNF790, ZNF804A, ZNF827, ZNF835, ZNF99, ZRANB3, ZSWIM6, ZXDB
